Gene lists read by software from the paper's tables and supplementary files (Rummagene). Names were converted to human gene symbols, whatever the organism studied; row order is not kept.

Genes (5): PER3 PER1 BMAL1 CLOCK PER2
Column: fgene-10-00329.nxml--Circadian_genes
Caption: HbA1c (P = 0.0005). Results for gene-based and gene-set association analyses are shown in **Table 3**  Gene-based and gene-set associations of DNA methylation in five core circadian genes with glucose metabolismGene-based association analysisCLOCKBMAL1PER1PER2PER3Gene-set association analysisCircadian pathway

Paper: PMC6473046
